Paper: PMC11986836
Gene lists read by software from the paper's tables and supplementary files (Rummagene). Names were converted to human gene symbols, whatever the organism studied; row order is not kept.

Column: SC-016-D5SC00630A-s001.pdf-47-Unnamed_0
Genes (8): BBS9 C12orf57 C5 C7 C9 NUCLEOLIN PLAC8 SUPT20H
